Source: Rummagene, which extracts columns of genes from supplementary tables. Genes are given as human symbols even where the study used another organism, and not in the table's order.

Genes (53): A1CF AHNAK ATP2A3 C2CD4B CACNA1B CALD1 CBLN2 CCDC102A CDH20 CHCHD10 CNGA1 COL28A1 CRTAM CSTB CYP24A1 DCP1B DNAJB2 FAM181B FOXO4 FSHR FZD5 GC GNAT3 GZMB H2AC7 H2BC26 H2BC3 H2BC7 HECA HFM1 HOXB2 HTR2A JHY KRT222 LGR6 LRCH2 LSMEM1 MAP3K10 MC4R MIF NKAIN3 PACSIN1 PLOD2 PRKX RGL2 RGS11 RNF150 SLC7A14 SMCP STK32A TMPRSS12 TSHR VPS37C
Column: 12864_2024_10234_MOESM4_ESM.xls-Table_S2-Unnamed_3

Genes (54): ADAMTSL3 ALS2CL ATP2B2 CALHM3 CD226 CFAP141 CLCN2 CNMD FAM131C FCRLB FGF8 GABBR1 GABRR1 GATA4 GLB1L2 GNAT2 GPR143 GSTM1 HCFC1R1 HS3ST5 KCTD19 KIF2B KIF6 LARP6 MEGF8 METTL24 PACS2 PCBP3 PDGFC PIANP PIK3R5 PLEKHF1 PPP1R37 PRRT3 RILP RNF144A RPRM RRAGB SCRIB SIX4 SLC16A9 SLC35C1 SORCS2 SOX18 SPEF2 STK17B TMEM45B VASH2 ZBBX ZDHHC23 ZFP62 ZNF70 ZNF8 ZNF84
Column: 12864_2024_10234_MOESM4_ESM.xls-Table_S2-Unnamed_5

Genes (41): ADAP2 AGBL1 AGRN ANKRD55 BIVM BLTP3A CDH11 CDK6 CREG2 DCLK1 DRAM1 F8 FCRLA FGD5 GFRA2 GSTO2 HS1BP3 INPP5E LOXL4 MAMSTR MAT1A MPV17L MROH7 OVOL2 PRKCB PROC PROK2 PTPRR RGR RGS4 SELP SGK1 SLC35E4 SLC45A2 TAL2 TMEM95 TRIM14 UNC5A WDR93 ZFR2 ZNF74
Column: 12864_2024_10234_MOESM4_ESM.xls-Table_S2-Unnamed_7

Genes (41): ADCY8 ADGRA2 AEN ARHGAP4 BMP1 CAMKK1 CAPN15 CDH24 CDK5R2 CNGA3 DHRS13 EDN1 FOXK1 GABRP GLIS1 GUCA2B HS3ST1 IL17D IRX2 ITGA5 ITM2C KRT37 LDLRAD3 LINGO1 LPO LRRC20 MARCHF3 MSANTD2 NEURL1B ONECUT2 P2RY1 RSAD1 SLC4A5 ST6GALNAC1 STRN4 TACC2 TECTA TGFB1I1 ZC3H12A ZNF512B ZSWIM9
Column: 12864_2024_10234_MOESM4_ESM.xls-Table_S2-Unnamed_9

Genes (8): HES2 IRX4 RPH3A SMPD1 TSPAN12 ZNF132 ZNF446 ZNF711
Column: 12864_2024_10234_MOESM4_ESM.xls-Table_S2-Unnamed_13

Genes (33): ALDH3B1 CALR3 CD82 CDKN2C DCX DLX5 ENPP6 FGL1 GSTA1 HAP1 HAPLN2 KCNC3 LHFPL1 MYLK4 NCCRP1 NEURL2 NPSR1 OR4C45 OTOP1 PATE3 PAX6 PLA2G7 PM20D2 PXT1 RTN4R RXRA SLC22A16 SYDE1 SYNC SYP TNFSF11 TRIM67 VIP
Column: 12864_2024_10234_MOESM4_ESM.xls-Table_S2-Unnamed_15

Genes (63): A4GNT AKAP4 ARRB1 CACNA1G CARNS1 CASQ2 CASS4 CCDC116 CCDC142 CCDC81 CD101 CTRB2 CYP26C1 D2HGDH DCUN1D2 DMKN DNAH3 ENTHD1 FBXL16 FLRT2 FNDC7 GUCA2A H2AC4 H3-4 HTRA1 ICAM5 IL23R IMPG1 ITGA2B LMCD1 LRRC4C LRRC74B MEX3A MINDY1 MLANA MYH7 MYLK2 MYT1L NRTN NXPH1 OLFML2A OTUD1 PINLYP PNMA8A PRPS1L1 PSCA PTER RHOH RUNDC3A SEMA3F SLC43A1 SLC4A3 SPEF1 SRCIN1 TEX38 TIPE3 TLL2 TMEM74B TUSC1 VEGFD VWC2L ZKSCAN7 ZNF789
Column: 12864_2024_10234_MOESM4_ESM.xls-Table_S2-Unnamed_17

Genes (146): ABCC8 ACTL8 ADGRG5 ADGRG7 ADGRL3 ALPL ANKRD13D ANO9 ARHGEF5 ARL13A ASIC1 ASXL1 ATF3 ATP13A5 AVIL AVPR1B BCAT2 BORCS6 CACNA1C CACNA1F CALB1 CCIN CHAT CHPF2 CLVS2 COL15A1 CPT1C CRYM CSAD DCHS2 DEAF1 DGKA DNAH8 DPYSL3 EBF2 EDA EFR3B EGR4 ELF3 ENGASE EPHA1 EPHA2 EPOR FAM177B FATE1 FBLL1 FBLN1 FCHO1 FGFBP1 FOXI1 GATA3 GGT7 GPR37 GRM2 HACL2 HCN3 HPGD HRC IKZF3 IL1RAPL2 IL21 IL4R JAK3 KASH5 KAZN KCNH5 KCNH6 KCNJ15 KCNQ4 KIAA2012 KRT7 KRT73 LAD1 LCP2 LRP4 LRRC15 LZTS3 MAB21L3 MAP3K7CL MARCKSL1 MEFV MFSD12 MMP25 MPP3 MST1R MYH6 NLRX1 NRXN1 NSG2 NSUN4 OCA2 ODAD3 PADI1 PAK6 PARS2 PBX4 PGF PLAT PLPP7 PNPO POU4F3 PPFIA4 PPP1R16A PPP1R3C PRKD2 PRSS16 PSD2 PTCH2 QSOX2 RELB RERG RGN RHBDL3 RIPPLY2 ROR2 RSPO4 SARDH SCN2A SIGIRR SLC12A1 SLC18B1 SLC27A4 SLC44A4 SNN SPATC1L SPINDOC SPTLC3 SRGN TAL1 TCN1 TIAM1 TLCD2 TNNI3K TYSND1 UPK1A VARS2 VSIG1 VSX1 WDR25 WNT10B WNT9A ZIM3 ZMYND10 ZNF311 ZNF862 ZSCAN2
Column: 12864_2024_10234_MOESM4_ESM.xls-Table_S3-Unnamed_3

Genes (11): ADAMTS19 ANXA10 CALCB COL6A6 DDR1 IL33R LRRC38 MAP3K5 MS4A1 PRAG1 PROX1
Column: 12864_2024_10234_MOESM4_ESM.xls-Table_S3-Unnamed_5

Genes (89): ABCC10 ACAD10 ADGRL2 ARHGAP31 ASB1 ASB10 B4GALNT1 B4GALT2 BAK1 C2CD2 CAPN13 CDH13 CDK18 CLN3 CPNE7 CPPED1 DENND4B DUSP22 EIF4EBP1 EPB41L1 FAM131A FAM168A FAM234B FBXO28 FBXO31 FZD4 GLIPR1L1 GNA12 GRAMD4 GRIK5 H1-2 HNRNPA0 HOXD8 JCAD KCNA3 KCTD17 KDM8 KIF18B KLHL29 KLHL42 KLK12 LHFPL5 LPIN1 MID2 MRC2 NME6 NRXN3 NUBP2 OR1E2 OXLD1 OXT PALM PBX1 PBXIP1 PHF23 PIGO PITX2 PITX3 POPDC1 PPP1R3D PRPF40B PTGR3 RGS9 RPS6KB2 RPUSD1 SCML4 SH2B1 SMCR8 SPTBN4 SRF ST3GAL2 ST8SIA2 STOML1 SYN2 SYT5 TBC1D13 TBXAS1 THEM5 TMED8 TNFSF12 TULP4 UNC119B UQCC3 VWA3B WNT10A YRDC ZNF445 ZNF608 ZNF710
Column: 12864_2024_10234_MOESM4_ESM.xls-Table_S3-Unnamed_11

Genes (75): ACTN2 ADAM22 ARSK BEST3 BHLHE40 CAP2 CAVIN3 CCDC120 CCDC141 CCDC158 CCDC183 CD79B DENND2A DENND2D DNAI4 DOCK8 DSG2 DYNC2I1 ECHDC3 EDN3 ENKUR EZH1 FBXL22 FGFR1 FOXP4 GALNTL5 GFOD1 GRIA1 GSK3A GTF2IRD2 GUCY1A1 H3-5 HAAO HDGFL1 HOPX ITGA3 KCNK15 KLK1 LALBA LRATD1 LRRC43 LRRN4CL MACROD2 MYH4 NAALAD2 NMRK2 NOS3 OBSL1 PCYOX1 PLA2G1B RIMS1 ROPN1 RXFP2 SACS SDR16C5 SH2D1B SKI SLC22A15 SLC24A5 SLC27A6 SLC38A2 SMAD9 SULT1C4 SYBU TF TMED6 TMEM119 TMEM256 TNNI3 TYK2 WWTR1 ZDHHC14 ZNF432 ZNF75D ZNF814
Column: 12864_2024_10234_MOESM4_ESM.xls-Table_S3-Unnamed_13

Genes (33): ADARB1 ADGRB2 ATAD3A CABYR CHADL CTCFL DIDO1 EPS8L3 FHIP2B FSD2 GATM GGA1 GUCY2D IL20RA ITPRIPL2 KSR1 LAMA1 LRRK1 MAN2C1 MKX MOK MROH1 MTA1 MXD4 OXTR PHF19 PIK3AP1 PNKD PROSER3 SAMD4B SPEG XAF1 ZC3H4
Column: 12864_2024_10234_MOESM4_ESM.xls-Table_S3-Unnamed_15

Genes (63): ACVRL1 ADAMTS16 ADGRG6 AIG1 ANGEL1 ANKRD13B BRAT1 BTBD2 CCK CELSR3 COX6B2 CRTAC1 DDIT4L DMAC1 DNAH6 EFNA2 ELMO1 EMP2 ENOX2 EPS8L2 FXYD7 HAPLN3 HSD17B1 HSF5 IL38 KRT33B LEMD2 LY6E MAK MCF2L MEI4 MOXD1 MTNR1B NFATC1 NPHP3 OPLAH OSR2 OTX2 PKD2 PLCD1 PURG PYGM RAB11FIP3 RAP1GAP2 RMDN2 RTL9 RUSF1 SACK1C SERTAD4 SHMT1 SLC12A4 SLC25A23 SUPT4H1 TBX19 TGFA TMEM220 TRAF1 TSPAN6 TTC8 TXNRD3 VOPP1 VSNL1 ZBTB25
Column: 12864_2024_10234_MOESM4_ESM.xls-Table_S3-Unnamed_17

Genes (98): ACCSL ACSL1 ACTG1 AKR1B1 APOO ATP6V1C1 AURKA BTG4 BUB3 CALM1 CALM2 CCNB1 CCNB3 CCT2 CCT3 CCT8 CHPT1 CPEB1 CS CSDE1 DDX20 DDX5 DSTN EIF1AX EIF1B EIF4A1 EZR GDF9 GDI2 GNS GSTM3 GTF2A1L GTSF1 H3-3B HAT1 HSP90AA1 HSP90AB1 HSPA8 KNSTRN KPNA2 LDHA MPHOSPH9 MRPL20 MT-ATP6 MT-ATP8 MT-CO1 MT-CO2 MT-CYB MT-ND1 MT-ND2 MT-ND4L MT-ND5 MVP NAA20 NDUFAB1 NPM2 ORC3 OSBPL9 PAIP1 PAIP2 PARL PDCD5 POMP PPA1 PPP2CA PRC1 PRDX1 PRDX2 PSMA7 PSMD1 PSMG1 PTP4A2 PTPRQ PTTG1 PWP1 RAB11A RAD50 RARRES1 RARS1 RBBP7 REXO2 RFC3 RHOA SCFD1 SKP1 SNRPE SOD1 TAX1BP1 TMED2 TMOD1 TTC1 UBB UBE2D3 VRK1 YWHAE ZP2 ZP3 ZP4
Column: 12864_2024_10234_MOESM4_ESM.xls-Table_S4-Unnamed_2

Genes (98): ACCSL ACSL1 ACTG1 AKR1B1 ATP6V1C1 AURKA BMP15 BTG4 BUB3 CALM1 CALM2 CCNB1 CCNB3 CCT2 CCT3 CCT8 CHPT1 CPEB1 CS CSDE1 DDX20 DDX5 DSTN EIF1AX EIF1B EIF4A1 EIF4E EZR GDF9 GDI2 GLO1 GSTM3 GTF2A1L H3-3B HAT1 HSP90AA1 HSP90AB1 HSPA8 KIF20B KNSTRN KPNA2 LDHA LEO1 MPHOSPH9 MRPL20 MT-ATP6 MT-ATP8 MT-CO1 MT-CO2 MT-CYB MT-ND1 MT-ND2 MT-ND4L MT-ND5 MVP NAA20 NLRP14 ORC3 OSBPL9 PAIP1 PAIP2 PARL PDCD5 POMP PPA1 PPP2CA PRC1 PRDX1 PRDX2 PSMA7 PSMD1 PSMG1 PTGES3 PTP4A2 PTPRQ PTTG1 PWP1 RAB11A RAD50 RARRES1 RARS1 RBBP7 REXO2 RFC3 RHOA SCFD1 SKP1 SNRPE SOD1 TAX1BP1 TMED2 UBB UBE2D3 VRK1 YWHAE ZP2 ZP3 ZP4
Column: 12864_2024_10234_MOESM4_ESM.xls-Table_S4-Unnamed_4

Genes (97): ACCSL ACSL1 ACTG1 AKR1B1 ATP6V1C1 AURKA BMP15 BTG4 BUB3 CALM1 CALM2 CCNB1 CCNB3 CCT2 CCT3 CCT8 CPEB1 CS CSDE1 DDX20 DDX5 DPPA3 DSTN EIF4A1 EIF4E EZR GDF9 GDI2 GLO1 GRHPR GSTM3 H3-3B HBP1 HSP90AA1 HSP90AB1 HSPA5 HSPA8 KIF20B KNSTRN KPNA2 KPNA7 LDHA LEO1 LIG1 MPHOSPH9 MRNIP MRPL20 MT-ATP8 MT-CO1 MT-CO2 MT-CYB MT-ND1 MT-ND2 MT-ND4L MVP NAA20 NLRP14 NPM2 NUP88 ORC3 OSBPL9 PADI6 PAIP1 PAIP2 PARL PDCD5 PPA1 PPP2CA PRC1 PRDX1 PRDX2 PSMA7 PSMD1 PTGES3 PTP4A2 PTPRQ PTTG1 PWP1 RAB11A RARS1 RBBP7 REXO2 RFC3 RHOA SCFD1 SKP1 SOD1 SRPX TAX1BP1 TMED2 TTC1 UBB UBE2D3 VRK1 ZP2 ZP3 ZP4
Column: 12864_2024_10234_MOESM4_ESM.xls-Table_S4-Unnamed_6

Genes (97): ACCSL ACSL1 ACTG1 AKR1B1 AURKA BMP15 BTG4 BUB3 CALM1 CALM2 CCNB1 CCT2 CCT8 CHPT1 COX6C CPEB1 CS CSDE1 DDX5 DPPA3 DSTN EIF1AX EIF1B EIF4A1 EIF4E EZR GDF9 GDI2 GRHPR GSTM3 GTF2A1L H3-3B HSP90AA1 HSP90AB1 HSP90B1 HSPA8 KIF20B KNSTRN KPNA2 KPNA7 LDHA LEO1 LIG1 MPHOSPH9 MRNIP MRPL20 MT-ATP6 MT-ATP8 MT-CO1 MT-CO2 MT-CYB MT-ND1 MT-ND2 MT-ND4L MVP NAA20 NPM2 ODC1 OOSP2 ORC3 OSBPL9 PADI6 PAIP1 PAIP2 PAPOLG PARL PBK PCNA PDCD5 PPA1 PPP2CA PRC1 PRDX1 PRDX2 PSMA7 PTP4A2 PTPRQ PTTG1 PWP1 RAB11A RBBP7 REXO2 RFC3 RHOA SCFD1 SKP1 SNRPE SOD1 TAX1BP1 UBB UBE2D3 VRK1 WAC YWHAZ ZP2 ZP3 ZP4
Column: 12864_2024_10234_MOESM4_ESM.xls-Table_S4-Unnamed_8

Genes (97): ACCSL ACSL1 AKR1B1 ANKRD17 AURKA BMP15 BTG4 BUB3 CALM1 CALM2 CCDC181 CCNB1 CCT8 CENPF CHPT1 CPEB1 CS CSDE1 DDX5 DPPA3 DSTN EIF1AX EIF4A1 EIF4E EZR GDF9 GDI2 GRHPR GSTM3 GTF2A1L H2BK1 H3-3B HSP90AA1 HSP90AB1 HSPA8 INPP1 KIF20B KNSTRN KPNA2 KPNA7 LDHA LEO1 MPHOSPH9 MRNIP MRPL20 MT-ATP8 MT-CO1 MT-CO2 MT-CYB MT-ND1 MT-ND4L MVP NAA20 NLRP14 NPM2 OOSP2 ORC3 OSBPL9 PADI6 PAIP1 PAIP2 PAPOLG PARL PDCD5 PPA1 PPP2CA PRC1 PRDX1 PRDX2 PRSS2 PSMA7 PSMD1 PTP4A2 PTPRQ PTTG1 PWP1 RAB11A RBBP7 REXO2 RFC3 RHOA SCFD1 SKP1 SOAT1 SOD1 SPAG17 TAX1BP1 THAP9 TMSB4X UBB UBE2D3 UNC119 VRK1 WAC ZP2 ZP3 ZP4
Column: 12864_2024_10234_MOESM4_ESM.xls-Table_S4-Unnamed_10

Genes (95): ACCSL ACSL1 AKR1B1 AURKA BMP15 BTG4 BUB3 CALM1 CALM2 CCDC181 CCNB1 CCT8 CDCA8 CETN3 CKS1B CPEB1 CS CSDE1 DEPDC7 DPPA3 DSTN EIF4A1 EIF4E EZR GAPDH GDF9 GDI2 GRHPR GSTM3 H3-3B HSP90AA1 HSP90AB1 HSPA8 INPP1 KIF20B KNSTRN KPNA2 KPNA7 LDHA LEO1 LIG1 MAD2L2 MLH1 MPHOSPH9 MRNIP MRPL20 MT-ATP8 MT-CO1 MT-CYB MT-ND1 MT-ND4L MVP NLRP14 NLRP9 NPM2 ODC1 OIP5 OOSP2 ORC3 OSBPL9 PADI6 PAIP1 PAPOLG PARL PDCD5 PPA1 PPP2CA PRC1 PRDX1 PRDX2 PRSS2 PSMA7 PTPRQ PTTG1 PWP1 RAB11A RBBP7 RHOA RNF8 SKP1 SOAT1 SOD1 TACC3 TAX1BP1 THAP9 TMSB4X UBB UBE2D3 UNC119 WAC ZC2HC1A ZFAND6 ZP2 ZP3 ZP4
Column: 12864_2024_10234_MOESM4_ESM.xls-Table_S4-Unnamed_12

Genes (95): ACCSL ACSL1 AKR1B1 APOO ARL14EP AURKA BTG4 BUB3 CALM1 CALM2 CCDC181 CCNB1 CCT8 CENPF CETN3 CHPT1 CKS1B CNIH4 COX6C CS DEPDC7 DPPA3 DSTN EIF1AX EIF4A1 EIF4E EIF5 EIF5B EZR FER GDF9 GRHPR GSTM3 GTF2A1L GTF2H2 H3-3B HAT1 HSP90AA1 HSPA8 INPP1 KIF20B KNSTRN KPNA2 LDHA LEO1 MPHOSPH9 MRPL20 MT-ATP8 MT-CO1 MT-CO2 MT-CYB MT-ND1 MT-ND4L NPM2 OIP5 OOSP2 ORC3 PAIP1 PAIP2 PAPOLG PARL PCNA PDCD5 POMP PPA1 PPP2CA PRDX2 PSMA3 PSMA4 PSMA6 PTPRQ PTTG1 PWP1 RAB11A RBBP7 RFC3 SCFD1 SKP1 SNRPE SOAT1 SPAG17 SUMO2 TAF5 TAX1BP1 THAP9 TMEM126B TMSB4X UBB UBE2D3 VRK1 WAC ZFAND6 ZP2 ZP3 ZP4
Column: 12864_2024_10234_MOESM4_ESM.xls-Table_S4-Unnamed_14

Genes (97): ACCSL ACSL1 AKR1B1 ARL14EP AURKA BMP15 BTG4 BUB3 CALM1 CALM2 CCDC181 CCNB1 CCNB2 CCT8 CENPF CETN3 CHPT1 CKS1B CNIH4 CPEB1 CS DEPDC7 DPPA3 DSTN EIF4A1 EIF4E EIF5 EZR FAU GDF9 GRHPR GSTM3 GTF2A1L H2BK1 H3-3B HSP90AA1 HSPA8 ID3 INPP1 KIF20B KNSTRN KPNA2 KPNA7 LDHA LEO1 MAD2L2 MLH1 MPHOSPH9 MRNIP MRPL20 MT-ATP8 MT-CO1 MT-CYB MT-ND1 MT-ND4L MVP NAA20 NPM2 ODC1 OIP5 OOSP2 PAIP1 PAPOLG PARL PCNA PDCD5 PPA1 PPP2CA PRDX1 PRDX2 PSMA3 PSMA5 PTPRQ PTTG1 PWP1 RAB11A RBBP7 RFC3 RHOA SKP1 SOD1 SPAG17 SUMO2 TAX1BP1 THAP9 TMSB4X UBB UBE2D3 UNC119 WAC YPEL5 ZAR1L ZC2HC1A ZFAND6 ZP2 ZP3 ZP4
Column: 12864_2024_10234_MOESM4_ESM.xls-Table_S4-Unnamed_16

Genes (47): ACCSL ACSL1 AKR1B1 AURKA BTG4 BUB3 CALM1 CALM2 CCNB1 CCT8 CS DSTN EIF4A1 EZR GDF9 GSTM3 H3-3B HSP90AA1 HSPA8 KNSTRN KPNA2 LDHA MPHOSPH9 MRPL20 MT-ATP8 MT-CO1 MT-CYB MT-ND1 MT-ND4L PAIP1 PARL PDCD5 PPA1 PPP2CA PRDX2 PTPRQ PTTG1 PWP1 RAB11A RBBP7 SKP1 TAX1BP1 UBB UBE2D3 ZP2 ZP3 ZP4
Column: 12864_2024_10234_MOESM4_ESM.xls-Table_S5-Unnamed_1

Genes (5): CDCA8 GAPDH NLRP9 RNF8 TACC3
Column: 12864_2024_10234_MOESM4_ESM.xls-Table_S5-Unnamed_13

Genes (7): EIF5B FER GTF2H2 PSMA4 PSMA6 TAF5 TMEM126B
Column: 12864_2024_10234_MOESM4_ESM.xls-Table_S5-Unnamed_15

Genes (6): CCNB2 FAU ID3 PSMA5 YPEL5 ZAR1L
Column: 12864_2024_10234_MOESM4_ESM.xls-Table_S5-Unnamed_17

Genes (151): ABAT ACOT8 ACTG1 AGMAT AGPS AKR1A1 ALDH18A1 ALDH1A2 ANKRD37 AP3B1 ARF4 ARL13A ATP12A BRPF3 CALB1 CAPRIN1 CASP1 CASP6 CBLN4 CCDC32 CCL25 CFAP20 CKS1B CLGN COX5A CTSC CUX1 DBR1 DCLRE1A DEPDC7 DPPA3 DUSP6 EIF3CL EPHA6 ERRFI1 ESRRG ETV1 F3 FABP5 FAM227B FBXO5 FBXO8 FKBP11 GABRG1 GATA3 GCA GFI1 GGCT GNB4 GNG12 GSDMC H2BC14 HECTD4 HMGCS1 HSP90AB1 ID3 IGFBPL1 IL18RAP INPP1 INSC KAT7 KCNH5 KCNK2 LEAP2 LGALS4 LHX2 LMO3 LMO4 MAPRE2 METTL18 MLLT11 MPIG6B MT-ND5 MTPN MYCL MYF5 MYPN NFKBIB NOL12 NOSTRIN NSF NTN4 OCLN OOSP2 ORC6 OTUD6B P2RX1 PA2G4 PAPOLA PIBF1 PIM2 PLCL2 PLEKHA6 PLEKHG7 POP5 PSMA5 RAB9A RBP4 RCN2 RGS16 RGS2 RIMS2 RIOK3 RIPPLY2 RNF34 RRS1 SACK1D SCARB2 SELENOF SEPTIN6 SFT2D1 SGMS2 SKA1 SLC12A1 SLC17A3 SLC25A17 SLC35E3 SLC39A12 SLC7A3 SMARCA2 SMIM14 SOSTDC1 SPATS1 SPRING1 SS18L2 STAR STK35 STT3A STX18 SULF2 SWAP70 TBPL1 TDRD1 TFAP2B TGIF1 THAP9 TMEM126A TMEM128 TMEM161A TOMM70 TRAPPC2L TRIM64 TRIM77 ULK4 WDR13 WEE2 WTAP ZAR1L ZC3H8 ZFAND6 ZSCAN26
Column: 12864_2024_10234_MOESM4_ESM.xls-Table_S7-Unnamed_1

Genes (859): AACS AAGAB AASDHPPT ABAT ABCA1 ABCB1 ABHD2 ABHD3 ABI1 ABL1 ABLIM1 ACBD3 ACCSL ACLY ACOT8 ACSL6 ADAM22 ADAMTS4 ADCY7 AFG3L2 AGBL5 AGK AGMAT AGPAT1 AGXT2 AIG1 AIMP1 AK4 AKAP1 AKR1A1 ALDH1A1 ALDOC ALKBH1 ALKBH5 AMFR ANAPC13 ANGEL2 ANKRD28 ANO10 ANP32A ANP32B ANXA3 AP1S1 AP1S2 AP3D1 APBB1IP APOO APTX AREL1 ARF4 ARFGEF3 ARFIP1 ARG2 ARHGAP11A ARHGAP25 ARHGEF37 ARID1A ARL6IP6 ARMC10 ARV1 ASF1B ASRGL1 ASTN2 ATF3 ATF6 ATP11A ATP12A ATP13A5 ATP5F1E ATP5ME ATP5MJ ATP5PD ATP5PO ATP6V1B1 ATP6V1C1 ATP8B1 AURKB B2M B4GALT3 BABAM2 BACH1 BAG3 BBIP1 BBS4 BBX BCAS2 BCAS4 BCOR BMP15 BNC2 BOC BORCS6 BRD1 BRD3 BRD9 BRPF3 BTF3L4 BTG3 C2CD2L CA2 CACNA1F CACNB4 CACYBP CALCB CAMKV CAMSAP2 CAPN14 CARD10 CASP6 CBLN4 CBX5 CCDC102B CCDC121 CCDC171 CCDC172 CCDC32 CCDC40 CCDC90B CCK CCL1 CCL25 CCNH CCNK CCNQ CCT2 CD27 CD40 CD58 CDC20B CDC26 CDH1 CDK11B CDK17 CDK2 CDO1 CDR2 CDX1 CEBPZOS CENATAC CENPS CEP250 CEP43 CEP63 CEP72 CERS5 CFAP298 CFDP1 CFLAR CGN CHCHD1 CHEK1 CHN1 CHODL CHPT1 CHST12 CIBAR1 CIDEA CISD1 CKAP2 CKB CLCC1 CLU CMC1 CMC2 CMC4 CMSS1 CMTM6 CNIH1 CNN3 CNTLN COL1A2 COLEC12 COMMD3 COMMD6 COPS5 COPS9 COX10 COX20 COX7A2 COX7C COXFA4 CPA1 CPT1A CREB5 CRELD2 CSNK1G1 CSNK1G3 CSTF2 CTLA4 CTNNA3 CYB5A CYP26A1 CYP2R1 CYSTM1 DAB2 DBF4 DBT DBX1 DCAF1 DCAF7 DCUN1D1 DDX55 DDX59 DHX58 DIABLO DIRAS3 DKK3 DLG5 DNAAF6 DNAJA1 DNAJA2 DNAJA4 DNAJB1 DNAJC14 DNAJC15 DNAJC2 DNAJC28 DNAJC8 DND1 DNTTIP2 DPM1 DPY30 DRC11L DSCC1 DSTN DUSP1 DUT DYNC1LI1 DYNLL2 EBF3 ECHDC1 EDN3 EFCAB11 EFEMP1 EFHB EFR3B EIF1AX EIF1B EIF3H EIF4E1B ELAVL4 ELF1 ELF3 ELOVL2 EMC2 EMC7 ENY2 EPB41L5 ERH ERICH2 ERRFI1 ESRRG ESYT1 EYA1 EZH2 F3 FABP5 FADS3 FAF2 FAM107A FAM124B FAM133B FAM149B1 FAM162A FAM229B FBXL17 FBXO25 FBXO43 FBXO5 FERMT3 FGF16 FGFBP1 FGFR2 FGL1 FGR FKBP11 FLCN FMN1 FOS FRG1 FRMD3 FUNDC2 FYB2 G3BP1 GABARAP GABARAPL1 GABARAPL2 GABPA GABRG1 GALNT13 GATA3 GATAD2A GCA GCH1 GCLC GCSH GDAP1 GDF9 GFI1 GFPT2 GJD2 GLCCI1 GLDC GLIPR1 GLT1D1 GLUL GNAL GNAS GOLGA4 GOLGA7B GOLGB1 GPAT2 GPHA2 GPLD1 GPR3 GPR84 GPRC5C GRHL3 GRK6 GRM2 GSDMC GTF2A1 GTF2F1 GTF2F2 GTF2H5 H1-4 HACD2 HARBI1 HAS2 HAT1 HDGFL3 HERPUD1 HINT1 HMGCS1 HOOK2 HOXA5 HS3ST2 HSDL2 HSP90AB1 HSPA2 HSPA8 HSPBP1 IBSP ICAM4 ID3 IFT81 IGBP1 IL18RAP IL23R ILDR1 INO80C INPP1 INSC INSIG1 IRF1 IRF7 ITFG1 ITGBL1 ITSN2 IZUMO1R JAK3 JPT1 KCTD9 KDM4A KDM5A KDR KGD4 KIAA2012 KIF3C KPNA2 KPNA7 KRIT1 LAD1 LAMTOR3 LAMTOR5 LATS2 LBH LEAP2 LGALS4 LIG1 LLGL2 LMO1 LMO3 LMO4 LMOD3 LNPK LNX1 LRRC15 LRRC36 LRRC8A LSM8 LUC7L3 LUZP2 LVRN LYSMD4 LZIC MAD1L1 MAD2L2 MAGI1 MAML3 MAP1LC3B MAP2K6 MAP3K3 MARVELD3 MAST3 MBTPS2 MCM3 MCOLN2 MCTS1 MDM2 MDM4 ME1 MED12L MED24 MED28 MED31 MEGF10 MEPCE MFF MFSD2A MGAM MGAT5B MICAL1 MKI67 MKKS MKNK1 MLLT10 MMP25 MND1 MNS1 MORC2 MPC2 MPHOSPH6 MPIG6B MPZL3 MRAP2 MRPL19 MRPL33 MRPL42 MRPL48 MRPL52 MRPS15 MRPS18C MRPS21 MRPS24 MSANTD3 MST1R MT-ATP6 MT-ATP8 MT-CO2 MT-CYB MT-ND1 MT-ND3 MT-ND5 MTMR1 MTMR12 MTMR3 MTPN MVB12B MVP MYF5 MYLK3 MYO5B MYOM3 MYPN N4BP2L2 NAA30 NADK NASP NCAPD2 NDFIP2 NDUFA1 NDUFA3 NDUFA5 NDUFA6 NDUFAB1 NDUFB1 NDUFB3 NDUFB4 NDUFS4 NEFH NELFE NEUROD1 NFU1 NFX1 NHSL1 NIPAL1 NKAPD1 NKX3-1 NLGN4X NLRP1 NLRP13 NLRP2 NLRP5 NLRP8 NLRP9 NOCT NOL12 NOL4 NONO NOP14 NOPCHAP1 NOSTRIN NPAS2 NPM1 NPTX2 NRF1 NRIP3 NSG2 NSRP1 NSUN6 NUAK2 NUBP1 NUCKS1 NUCLEOLIN NUDT6 NUPR2 NVL OCLN ODAD2 ODF4 OGDHL OLFM1 OSTC OTUD6B P2RX1 P4HB PA2G4 PACSIN2 PADI6 PAK1IP1 PAN2 PARP12 PCDHGA8 PDCD7 PDE4B PDIA4 PDIA6 PDPK1 PDZD2 PELI1 PER1 PFDN4 PGAM1 PGF PHACTR3 PHF20L1 PIAS4 PIGP PIK3R1 PIN4 PINX1 PIP4K2A PIWIL3 PKDCC PLAT PLEKHA3 PLEKHB2 PLEKHG1 PLSCR2 PLXNC1 PNLDC1 PNPLA8 POLD3 POLR2H POLR2L POMP POP5 PPFIA2 PPFIBP1 PPM1K PPM1L PPM1N PPP1R14C PPP6R3 PPTC7 PRDM1 PRDX2 PRICKLE1 PRIM1 PRKCQ PRKG1 PRMT7 PRPS1 PRR19 PRSS2 PSD2 PSMA6 PSMG1 PTGS1 PTPRM PWP1 RAB40C RAB6B RACGAP1 RAD50 RAD54L RAG2 RALGPS1 RARRES1 RASD2 RASGEF1A RCAN3 RCN2 RDH11 RDH12 REC114 RELL1 REM2 REV1 REXO2 RFC1 RFC4 RGL3 RGS16 RGS3 RHBDL2 RHEBL1 RIGI RIMOC1 RIMS2 RIPK4 RMDN3 RMND1 RND1 RNF145 RNF34 RORA RPAP1 RPAP2 RPL21 RPL23 RPL23A RPL24 RPL26 RPL27A RPL34 RPL35A RPL36AL RPL37 RPL37A RPL38 RPL39 RPL5 RPL7 RPL9 RPLP1 RPS10 RPS11 RPS12 RPS13 RPS15A RPS20 RPS21 RPS23 RPS24 RPS26 RPS27 RPS27A RPS27L RPS29 RPS3A RPS4X RPS6 RRM2 RSF1 RSL24D1 RTRAF RUFY1 RUMY1 SACK1D SCFD1 SCG5 SCPEP1 SDHAF3 SDSL SEC16A SEC23B SEC61A2 SEC62 SECISBP2 SELENOT SEM1 SEMA4A SEMA4B SEMA4F SEPHS1 SEPTIN8 SERF1A SERPINA6 SERPINB5 SESN1 SESN2 SH2B3 SH3RF1 SHC1 SHQ1 SIKE1 SKAP1 SLBP SLC12A1 SLC12A5 SLC16A13 SLC16A3 SLC19A2 SLC1A5 SLC25A20 SLC2A1 SLC39A12 SLC44A2 SLC44A4 SLC45A4 SLC5A1 SLC6A2 SLC7A3 SMAD1 SMAP1 SMARCA1 SMC6 SMIM7 SMIM8 SMN2 SMYD3 SNRPC SNRPD1 SNRPE SNRPF SNRPG SNX11 SNX19 SNX30 SORCS1 SORL1 SOSTDC1 SOX13 SPA17 SPRYD7 SPTB SPTLC1 SRP14 SRP19 SRP72 SS18L1 SSR2 SSR3 ST6GALNAC2 STAR STK16 STK17A STK33 STOX1 STRADB STRIP1 STX8 SUCLG2 SUDS3 SUMO1 SUN1 SURF4 SUSD6 TACC3 TAF12 TAF1A TAF5 TAF5L TAFA2 TANC1 TATDN1 TBC1D5 TBCA TCF3 TCIRG1 TDRD3 TENM1 TENT5B TENT5C TES TFDP2 TFRC TLE6 TMA7 TMCC1 TMEM100 TMEM106A TMEM126B TMEM161A TMEM35A TMEM37 TMEM51 TMEM60 TOMM5 TONSL TPPP3 TPT1 TRAPPC2L TRAT1 TRIM38 TRIM64 TRIM65 TRIOBP TRIP13 TRMT10C TRMT6 TSC22D1 TSC22D2 TSGA10 TSLIG1 TSLIG3A TSN TTC24 TUBB3 TUSC3 UBA52 UBAP1 UBASH3A UBC UBE2D1 UBE2U UBE3D UBL3 UBXN4 UHRF1 ULK4 UNC119 UNC5C UNC79 UQCRB UQCRH USP3 USP31 USP45 UTP14A VPS37A WASHC3 WDR1 WDR20 WDR43 WDR53 WDR70 WEE2 WIPF2 WIPI1 WWC3 YWHAZ ZBTB43 ZBTB5 ZC3H15 ZCCHC14 ZCCHC4 ZFAND4 ZMAT2 ZNF263 ZNF548 ZNF566 ZNF570 ZNF800 ZP2 ZP3 ZP4
Column: 12864_2024_10234_MOESM4_ESM.xls-Table_S8-Unnamed_1

Paper: PMC10998374 (part 1 of 2)
